Source: Rummagene, which extracts columns of genes from supplementary tables. Genes are given as human symbols even where the study used another organism, and not in the table's order.

Genes (1919): AAMP, ABCA1, ABCB6, ABCC11, ABCC12, ABCC6, ABCD3, ABCG8, ABHD1, ABI3, ABL2, ACAD11, ACADSB, ACAN, ACBD4, ACP6, ACSL1, ACSS1, ACVR2A, ACVR2B, ACVRL1, ACY1, ADAM11, ADAM12, ADAM19, ADAM22, ADAM23, ADAM33, ADAM8, ADAM9, ADAMDEC1, ADAMTS10, ADAMTS12, ADAMTS14, ADAMTS19, ADAMTS2, ADAMTS4, ADAMTS5, ADAMTS8, ADAMTSL1, ADAMTSL2, ADAP2, ADCY8, ADCYAP1R1, ADD3, ADGB, ADGRF5, ADH1A, ADH1B, ADHFE1, ADIPOQ, ADPGK, ADRA1A, ADTRP, AEBP1, AFAP1, AGAP2, AICDA, AIM2, AK7, AK9, AKAP17A, AKAP19, AKAP3, ALDH1A2, ALDH1L2, ALDH3A1, ALDH5A1, ALDH9A1, ALOX15, ALPK2, ALPL, AMACR, AMHR2, AMIGO1, AMPD3, ANGPTL1, ANGPTL2, ANGPTL4, ANGPTL5, ANK3, ANKEF1, ANKK1, ANKMY1, ANKRD16, ANKRD35, ANKRD42, ANKRD45, ANKRD50, ANKRD55, ANKUB1, ANO10, ANO4, ANOS1, ANTXR1, AOAH, AOC3, AOPEP, AP1B1, AP1G2, AP3B2, APBB2, APEH, APH1B, APOD, APOE, APOLD1, APP, AR, ARHGAP11A, ARHGAP28, ARHGAP31, ARHGAP32, ARHGAP33, ARHGAP36, ARHGAP6, ARHGAP9, ARHGDIB, ARHGEF1, ARHGEF26, ARMCX4, ARNT, ARNT2, ARRB2, ARRDC5, ARSD, ARSI, ARSJ, ART3, ART4, ARX, ASB5, ASB7, ASPA, ASTN1, ASXL3, ATAD2, ATE1, ATOH8, ATP10A, ATP10D, ATP13A2, ATP1B2, ATP2B3, ATP2C1, ATP2C2, ATP5MC2, ATP6V1C2, ATRNL1, ATXN3, ATXN7L1, AXL, B4GALNT3, BACE1, BAIAP2L2, BASP1, BBOF1, BBS2, BBX, BCAP29, BCAS4, BCKDK, BCL2, BCL2A1, BCL2L14, BCL6B, BDKRB2, BEND6, BEST1, BICC1, BICD2, BLK, BLOC1S1, BLTP3B, BMP1, BMP15, BMP2K, BMP8A, BNC1, BPIFB1, BRD7, BSCL2, BST1, BTBD17, BUB1B, C10orf71, C10orf95, C11orf16, C11orf65, C11orf87, C14orf180, C19orf12, C19orf44, C1QC, C1QTNF2, C1QTNF3, C1orf162, C20orf203, C22orf23, C22orf31, C22orf42, C4BPA, C4orf46, C6, C6orf118, C7orf57, C9orf152, CA12, CA5B, CACHD1, CACNA1F, CACNA1H, CACNA2D1, CACNA2D2, CADPS, CALCRL, CALD1, CALHM5, CALU, CAMK1G, CAMK2A, CAMK2B, CAMK2D, CAMK2G, CAMK4, CAPG, CAPN9, CAPS, CAPS2, CAPSL, CARMIL3, CASQ2, CASR, CATSPER1, CAVIN1, CCDC13, CCDC148, CCDC160, CCDC170, CCDC180, CCDC191, CCDC74A, CCDC80, CCL22, CCL5, CCL8, CCM2, CCND3, CCNO, CCR1, CCR5, CD14, CD163, CD180, CD22, CD226, CD244, CD27, CD274, CD28, CD300C, CD34, CD36, CD38, CD3G, CD40LG, CD44, CD46, CD53, CD59, CD6, CD80, CD84, CD96, CDC20B, CDCA5, CDCP1, CDH11, CDH13, CDH3, CDHR1, CDHR3, CDK14, CDK2, CDKN2A, CDKN2B, CDR2, CDS2, CDX1, CEBPE, CELA2A, CENPC, CENPE, CENPM, CEP126, CEP19, CEPT1, CERT1, CETP, CFAP107, CFAP144, CFAP300, CFAP43, CFAP46, CFAP57, CFAP65, CFAP70, CFAP73, CFAP74, CFAP90, CFD, CHCHD6, CHDH, CHEK1, CHIA, CHIC1, CHID1, CHL1, CHN1, CHN2, CHP2, CHRDL1, CHRNA1, CHRNA4, CHRNB2, CHST11, CHST15, CHSY3, CIDEA, CIDEC, CIMIP1, CIMIP5, CIMIP6, CIPC, CISD2, CIZ1, CLDN12, CLDN7, CLEC1B, CLEC2B, CLEC2D, CLEC4E, CLEC4M, CLHC1, CLIC2, CLIC4, CLIC5, CLIC6, CLXN, CMBL, CMKLR1, CNN2, CNNM1, CNR1, CNR2, CNTLN, CNTN1, CNTN2, CNTNAP2, COBL, COG2, COL11A1, COL12A1, COL14A1, COL16A1, COL1A2, COL24A1, COL28A1, COL2A1, COL4A2, COL5A1, COL5A2, COL5A3, COL6A2, COL6A3, COL6A5, COL6A6, COL8A1, COL8A2, COLEC11, COLEC12, COMMD6, COQ6, CORIN, CORO1C, CORO7, CPA6, CPE, CPEB1, CPED1, CPN2, CRACD, CRACDL, CRAT, CRBN, CRMP1, CROT, CRTAM, CSF1R, CSGALNACT1, CSGALNACT2, CSMD2, CSRNP3, CTHRC1, CTNNB1, CTNND1, CTNND2, CTPS2, CTSA, CTSO, CTSS, CUL4A, CUL5, CXCL12, CXCL14, CXCR6, CYB5A, CYB5R1, CYBB, CYP11A1, CYP19A1, CYP1B1, CYP20A1, CYP26B1, CYP2S1, CYP2W1, CYP4X1, CYP7B1, CYTIP, DAB2, DACT2, DAO, DAZL, DCBLD1, DCDC1, DCHS1, DCHS2, DCLK1, DCLK2, DCLK3, DCN, DCST2, DCT, DCTN3, DDAH1, DDR2, DDX25, DDX6, DENND1A, DENND4B, DENND5A, DENND5B, DEPDC1, DEPDC7, DEPTOR, DERL3, DGKH, DHDDS, DHH, DHX9, DIAPH3, DIO2, DIPK1A, DKC1, DKK1, DKK2, DLEC1, DMD, DMKN, DNAAF8, DNAH10, DNAH11, DNAH12, DNAH14, DNAH2, DNAH3, DNAH5, DNAH6, DNAH7, DNAH9, DNAI1, DNAI2, DNAI3, DNAI4, DNAI7, DNAJB13, DNAJB5, DNAJC4, DNAJC8, DNM2, DNMBP, DOC2A, DOCK2, DOCK4, DOCK8, DPH5, DPP10, DPP9, DPPA3, DPT, DPYD, DPYSL3, DPYSL5, DRAM1, DRC1, DRC10, DRC4, DRC5, DRC9, DRP2, DSCAM, DSCAML1, DSE, DSG4, DST, DTX1, DUOX1, DUSP15, DUSP19, DUSP2, DYNC2I1, DYNLL2, DYNLT3, DZANK1, DZIP3, E2F2, EBF1, EBNA1BP2, ECE1, EDA, EDA2R, EDNRB, EEF2, EFCAB10, EFCAB6, EFCAB7, EFCC1, EFEMP1, EFHC1, EGFL6, EGFL7, EGFLAM, EHF, EIF1AX, EIF2S3, EIF5, ELAPOR1, ELAPOR2, ELN, ELOC, ELP3, ELP4, EMB, EMCN, EML1, EMP3, EMX2, ENDOD1, ENKUR, ENO4, ENOX1, ENPEP, ENPP1, ENPP6, ENTHD1, ENTPD1, ENTPD7, EOGT, EPC2, EPCAM, EPCIP, EPGN, EPHA3, EPHA5, EPHB2, EPPIN, ERBIN, ERG, ERGIC1, ERICH3, ERLIN2, ERLN, ERN2, ESAM, ESPN, ESR2, ETS1, ETV1, EVC, EVI2B, EXOC1, EXOC3L2, EXTL1, EZH2, F2, F2R, F2RL2, F2RL3, F5, FAM107A, FAM124B, FAM133A, FAM161B, FAM163A, FAM167B, FAM169A, FAM20A, FAM219B, FAM221B, FAM81B, FAM90A1, FAM9C, FANCD2, FANK1, FAP, FAT1, FBLN1, FBLN7, FBN1, FBXO39, FBXO5, FCGR2A, FCGR2B, FCGR2C, FCRL1, FCRL2, FCRL3, FCRL5, FCRLA, FDXACB1, FER, FERMT2, FERMT3, FGF1, FGF10, FGF5, FGF7, FGF9, FGFR4, FGR, FHL1, FHL3, FILIP1L, FKBP11, FKBP14, FKBP15, FLACC1, FLI1, FLT1, FLT3, FLT3LG, FMN1, FMO1, FMO2, FMO3, FN1, FNDC3B, FOSL1, FOSL2, FOXF1, FOXJ1, FOXL2NB, FOXM1, FOXN3, FOXN4, FOXO1, FOXP1, FOXP2, FPR3, FRMD3, FRMD6, FRMD7, FRMPD2, FSBP, FSTL4, FUZ, FYN, GAB1, GAB3, GABRB2, GALK1, GALNT15, GALNT8, GAS2L2, GAS7, GASK1A, GASK1B, GATA3, GATM, GBP1, GBP5, GCGR, GDAP1, GDAP1L1, GDI2, GDNF, GEMIN8, GFI1, GFOD1, GFOD2, GFRA1, GGA1, GGA3, GGT5, GIMAP1, GIMAP4, GIMAP5, GIPC3, GIT2, GJA1, GJA5, GJC1, GLI1, GLIPR1, GLIPR1L2, GLP1R, GLP2R, GLRX, GLT8D1, GMPR2, GNA13, GNAO1, GNB4, GNG4, GNGT2, GOLGA6L9, GOLIM4, GPC6, GPD1, GPD1L, GPM6A, GPNMB, GPR156, GPR176, GPR20, GPR35, GPR39, GPR4, GPR65, GPR68, GPRASP1, GPRIN3, GRAP, GRAP2, GREB1, GRIA1, GRID1, GRID2IP, GRIK4, GRIP2, GRK5, GRM6, GSC, GSN, GSTM3, GTF2IRD2, GTF2IRD2B, GTPBP1, GTSE1, GUCY1A1, GZMB, H2AZ1, HAO2, HAPLN1, HAPLN3, HAVCR2, HBEGF, HCN2, HCN4, HDAC11, HDAC7, HDAC9, HECW2, HEG1, HEMK2, HES2, HGF, HHEX, HHIP, HIPK1, HIVEP3, HK3, HLA-DPB1, HLA-F, HLF, HLX, HMOX1, HNF1B, HNRNPU, HOMER2, HOMEZ, HOOK1, HOXA1, HOXA11, HOXA3, HOXA9, HOXD11, HPCAL4, HPSE, HPSE2, HRG, HRK, HS3ST3A1, HS6ST2, HSF5, HTR2A, HTR2B, HTR7, HTRA3, HTRA4, HYDIN, IARS2, ICA1L, ICAM1, ICE2, ICOS, ID4, IFI30, IFT122, IFT22, IFT38, IFT56, IFT57, IFT88, IGF1, IGFBP1, IGFBP6, IGSF21, IGSF6, IKZF1, IKZF3, IL10RA, IL12B, IL12RB1, IL15, IL16, IL17RB, IL1RN, IL21R, IL22RA2, IL2RA, IL2RB, IL2RG, IL33R, IL3RA, IL5RA, IL6, IL7, IL7R, IL9R, ILDR1, ILK, IMPA1, IMPDH2, IMPG2, ING5, INHBA, INO80B, INPP4B, INPP5F, INSIG1, INSYN2A, INTS12, IPPK, IQCE, IQCJ-SCHIP1, IQCK, IQGAP3, IQUB, IRAG1, IRAK3, IRF4, IRF6, IRF7, IRX1, ISLR, ITGA1, ITGA11, ITGA4, ITGA5, ITGA6, ITGAM, ITGAV, ITGAX, ITGB1, ITGB5, ITGB6, IVD, JAM2, JAML, JMJD7-PLA2G4B, JPH2, KANK3, KAT2A, KATNB1, KATNIP, KAZALD1, KAZN, KBTBD8, KCNA1, KCNAB2, KCNC1, KCNC4, KCNE1, KCNH2, KCNH6, KCNK2, KCNK3, KCNMB2, KCNQ1, KCNQ5, KCNS2, KCNT1, KCTD17, KCTD6, KCTD8, KIAA0408, KIAA0753, KIAA0825, KIAA1143, KIAA1191, KIAA1217, KIAA1549, KIAA1755, KIF13A, KIF16B, KIF17, KIF20A, KIF26B, KIF27, KIF2C, KIF3A, KIF5C, KIR2DL1, KIR2DS4, KIR3DL1, KITLG, KLB, KLF9, KLHDC8A, KLHL25, KLHL4, KLHL41, KMT5B, KNCN, KNDC1, KNL1, KRT31, KRT33A, KYNU, L1TD1, LACC1, LAIR1, LAMA1, LAMA4, LAMC3, LANCL2, LANCL3, LAX1, LBP, LCA5L, LCP1, LCP2, LDB2, LDHAL6A, LDHD, LDLR, LDLRAD4, LEPR, LETMD1, LGALS9, LGI3, LGI4, LGMN, LHFPL2, LHFPL6, LHX6, LHX9, LILRB1, LILRB2, LILRB3, LIMS1, LIN7A, LMF1, LONP2, LONRF2, LOX, LOXL2, LPAR1, LPAR2, LPL, LPXN, LRFN2, LRGUK, LRIG1, LRIG3, LRIT2, LRP1, LRP12, LRRC15, LRRC18, LRRC2, LRRC23, LRRC25, LRRC27, LRRC3B, LRRC43, LRRC4C, LRRC7, LRRC71, LRRC75A, LRRC8A, LRRFIP1, LRRTM3, LRWD1, LSAMP, LTBP1, LUM, LY86, LY9, LYRM7, LYRM9, LYZ, MAFF, MAG, MAN1A1, MAN2C1, MAOB, MAP3K1, MAP3K19, MAP3K3, MAP3K6, MAP4K4, MAP6, MAP7D3, MAPK8IP1, MAPKAP1, MAPRE2, MARCKS, MARCO, MARK3, MARVELD2, MASP1, MASTL, MATCAP2, MATK, MATN4, MBNL1, MBOAT1, MC2R, MCAM, MCF2, MCIDAS, MCM10, MCMDC2, MCUB, MDGA1, MDH1B, MDM2, ME2, MEFV, MEGF10, MEI1, MESD, MGARP, MGAT1, MGAT4A, MGAT5B, MICAL1, MICAL2, MICU1, MILR1, MITF, MKI67, MLC1, MLKL, MLPH, MLX, MLYCD, MMD, MMEL1, MMP16, MMP19, MMP9, MN1, MNDA, MOAP1, MOBP, MOK, MORN4, MPI, MPL, MPP1, MPV17L, MPZL2, MRC2, MRNIP, MRO, MROH2B, MROH8, MRPS25, MS4A2, MS4A6A, MS4A7, MS4A8, MSI2, MSL3, MSN, MSRB3, MSX2, MTCL1, MTCL3, MTERF4, MTMR3, MTTP, MTURN, MTUS1, MUC4, MUC5B, MUC6, MXRA5, MYBL2, MYCT1, MYH1, MYH13, MYH2, MYH4, MYH7, MYH8, MYH9, MYLK, MYLK3, MYLK4, MYO18A, MYO1C, MYO1F, MYO1G, MYO5A, MYOCD, MZF1, NALCN, NALF1, NANOG, NBL1, NCALD, NCAPG, NCKAP1L, NCKAP5, NCOR2, NDC80, NDNF, NDRG2, NDST4, NDUFA10, NEFH, NEIL1, NEIL3, NEK10, NEK4, NEO1, NETO1, NEXN, NFAM1, NFIA, NFKBIE, NHEJ1, NHSL1, NIBAN1, NID2, NIF3L1, NIT1, NKAPD1, NKD2, NKX2-3, NKX3-2, NLRP1, NNAT, NNMT, NOCT, NOS1, NOTCH4, NOVA2, NOXRED1, NPAS3, NPC1L1, NPFFR1, NPFFR2, NPL, NPNT, NPR2, NR1H4, NR3C1, NRAP, NRG1, NRIP1, NRP1, NRP2, NSG1, NSMF, NSUN7, NTM, NTNG2, NTRK1, NUP133, NUP188, NUP62CL, NUSAP1, NWD1, NXPH2, OASL, ODAD1, ODAD2, OIT3, OLFM4, OLFML2A, OLR1, OMD, OPCML, OR51E1, OSBPL6, OSBPL8, OSCAR, OSGIN2, OSTM1, OTOA, OTULINL, OVOL2, P2RX2, P2RY10, P3H1, P3H3, P4HA3, PABPN1, PACSIN1, PAH, PAIP2B, PALM2AKAP2, PALMD, PAM, PANK1, PAPPA, PAQR5, PAQR8, PARP15, PARS2, PBX4, PC, PCARE, PCDH17, PCDH9, PCDHGA12, PCDHGC5, PCED1A, PCSK5, PCYT2, PDCD4, PDE3B, PDE4B, PDE4D, PDGFA, PDK4, PDLIM2, PDLIM3, PDLIM5, PEAK3, PEF1, PEG3, PEX11A, PGBD5, PGF, PGR, PGRMC2, PHACTR3, PHETA2, PHEX, PHF21B, PHKA1, PHLDA1, PHLDB1, PHLDB2, PHOSPHO2, PI15, PICALM, PIEZO2, PIH1D2, PIK3AP1, PIK3CD, PIK3CG, PIK3R1, PIP, PITPNM3, PITX2, PKMYT1, PKP2, PLA2G2D, PLA2G7, PLAAT3, PLAC9, PLAU, PLAUR, PLCD1, PLCXD3, PLD5, PLEC, PLIN5, PLK3, PLK4, PLLP, PLOD2, PLPPR3, PLPPR4, PLS3, PLXDC1, PLXDC2, PLXNC1, PMP22, PNMA3, POC1B, POGLUT2, POLD2, POLQ, POLR2C, POLR3B, POLR3E, POMGNT2, POPDC1, POTEM, POU2F2, PPIL6, PPM1F, PPOX, PPP1R18, PPP3CB, PPP3CC, PRDM1, PRDM8, PREPL, PRF1, PRG4, PRKAR2B, PRKCA, PRKCB, PRKD1, PRKDC, PRKX, PRMT2, PRMT7, PRNP, PROCR, PROK1, PROM1, PROX1, PRRG1, PRRT1, PRRX1, PRSS33, PRSS53, PRUNE2, PRXL2A, PRXL2B, PSD, PSTPIP1, PSTPIP2, PTAFR, PTCH2, PTCHD4, PTCRA, PTGDR, PTGER3, PTGER4, PTGFR, PTGIR, PTK2B, PTPDC1, PTPN13, PTPN22, PTPN4, PTPN5, PTPN6, PTPN7, PTPRB, PTPRC, PTPRD, PTPRN, PTPRN2, PTPRO, PTPRR, PVR, PWWP3B, PXK, PXN, QKI, RAB27A, RAB31, RAB35, RAB36, RAB3D, RAB6B, RABGAP1L, RABL2A, RABL2B, RAC1, RAD51D, RAD52, RAI14, RALGAPA1, RALGAPA2, RAP1GDS1, RASAL3, RASGRF1, RASL11B, RASSF1, RASSF6, RAVER2, RBM20, RBM24, RCAN2, RCOR3, RCSD1, RDH8, RECQL, RECQL4, RELT, REM1, REPIN1, REPS2, RESF1, RETREG2, RGS17, RGS19, RGS2, RGS3, RGS7BP, RHBG, RHOC, RIBC1, RIC1, RIC3, RIC8B, RIMS1, RIMS2, RIOX2, RIPK2, RIPOR1, RMND5A, RND2, RNF128, RNF14, RNF141, RNF146, RNF157, RNF19B, ROPN1B, RORC, RP1, RPL13, RPL15, RPL22, RPL27A, RPS23, RPS27A, RPS6KA1, RRAGB, RRM2, RSAD2, RSBN1, RSPH14, RSPH4A, RTL10, RTN1, RTN4, RUNX1, RUNX1T1, RUNX2, RUNX3, RUSC2, RXYLT1, RYK, SAMD13, SAMD3, SAMD5, SAP30, SAXO2, SAXO6, SBNO2, SCARB1, SCARF1, SCHIP1, SCLT1, SCML4, SCN2A, SCN3B, SCN7A, SCO2, SCUBE3, SDK2, SEC14L5, SEC23A, SEC31A, SECISBP2L, SELE, SELPLG, SEMA4G, SEMA5A, SEMA6B, SEMA6D, SERPINA1, SERPINA4, SERPINB7, SERPIND1, SERPINH1, SERTM1, SESN1, SESN2, SETD7, SFRP2, SFRP4, SGCD, SGK1, SGSM1, SGTB, SH2B1, SH2B3, SH2D1A, SH2D2A, SH3KBP1, SH3PXD2A, SH3PXD2B, SHC1, SHCBP1, SIAH3, SIGIRR, SIGLEC10, SIGLEC11, SIGLEC12, SIGLEC14, SIGLEC8, SIGLEC9, SIMC1, SIRPB2, SLA, SLA2, SLAMF1, SLAMF6, SLAMF7, SLAMF8, SLC11A2, SLC12A8, SLC15A2, SLC16A14, SLC16A7, SLC22A11, SLC22A3, SLC23A2, SLC25A27, SLC25A32, SLC25A39, SLC28A2, SLC2A4, SLC2A5, SLC31A2, SLC35D3, SLC37A2, SLC38A12, SLC38A8, SLC39A14, SLC41A3, SLC43A3, SLC45A3, SLC4A4, SLC51A, SLC5A3, SLC5A8, SLC60A1, SLC6A1, SLC6A17, SLC7A2, SLC9A9, SLIT1, SLIT2, SLITRK3, SLITRK4, SLN, SMAD6, SMCO2, SMIM3, SMPD3, SMPDL3A, SMPX, SMUG1, SMURF2, SMYD3, SNAP91, SNRPN, SNX20, SNX8, SOBP, SORBS1, SORBS2, SORL1, SOX13, SPAG16, SPAG17, SPAG9, SPANXN3, SPARC, SPATA13, SPATA17, SPATA24, SPATA6, SPATA7, SPECC1, SPEF1, SPHK1, SPHKAP, SPIB, SPOCK1, SPRR1A, SPSB1, SPSB4, SPTAN1, SRGAP2, SRGAP3, SRP9, SSBP4, SSTR2, ST6GAL2, ST7, ST7L, ST8SIA1, STAB1, STAM, STAR, STAT4, STK33, STK36, STOM, STPG4, STX11, STX2, STXBP5, STXBP5L, SUGCT, SULF1, SV2B, SVIL, SWSAP1, SYAP1, SYDE1, SYN1, SYNE1, SYNE2, SYNE3, SYNGR3, SYNPO, SYNPO2, SYPL1, SYT14, SYTL2, TACC2, TAF12, TAF1A, TAFA5, TAGAP, TAGLN3, TAPBP, TARP, TARS3, TASL, TBC1D1, TBC1D10A, TBC1D23, TBC1D5, TBL1Y, TBX18, TBX3, TBX5, TBXA2R, TCAIM, TCF12, TCF4, TCP11, TCP11L1, TCP11L2, TDO2, TDRD5, TEK, TEKT3, TEKT4, TENT4B, TESPA1, TET2, TEX264, TFCP2, TFEC, TFF3, TGFA, TGFB1I1, THBS1, THBS2, THBS4, THOC5, THUMPD1, TIE1, TIFAB, TIGD4, TIGIT, TIMD4, TIMMDC1, TIMP1, TIMP3, TIMP4, TJP2, TKT, TLL1, TLN1, TLR2, TLR7, TLR8, TLX2, TMC8, TMEM106A, TMEM131L, TMEM132D, TMEM139, TMEM154, TMEM156, TMEM161A, TMEM184B, TMEM198, TMEM200A, TMEM204, TMEM213, TMEM231, TMEM255B, TMEM26, TMEM273, TMEM45A, TMEM52B, TMEM67, TMEM9, TMPRSS2, TMPRSS3, TMX3, TNC, TNFAIP3, TNFRSF19, TNFRSF8, TNFRSF9, TNFSF10, TNFSF11, TNFSF8, TNIP3, TNN, TNNC2, TNXB, TOGARAM1, TOM1, TOMM20, TOX3, TP53AIP1, TPM3, TPM4, TPPP, TPRG1, TPRG1L, TPX2, TRAM2, TRHDE, TRIM27, TRIM43, TRIM43B, TRIM45, TRIM47, TRIM52, TRMT1L, TRPA1, TRPC6, TRPV2, TRPV6, TSHZ1, TSHZ3, TSPAN11, TSPAN3, TSPAN5, TSPAN6, TSPOAP1, TTC21A, TTC8, TTLL2, TUB, TUBA3D, TUBB3, TUBB6, TWIST1, TYMS, TYRO3, UACA, UBA52, UBAP1, UBASH3A, UBE2C, UBE2QL1, UBXN11, UBXN8, UCMA, UFC1, UGP2, ULK4, UNC119B, UNC5B, UNC5C, UNC80, UPP2, UROC1, USP2, USP30, USP38, USP40, UTP25, VANGL2, VAT1L, VCAN, VEGFC, VENTX, VGLL3, VGLL4, VIPR1, VIPR2, VIT, VLDLR, VPS33B, VSTM4, VTI1A, VWA2, VWA3A, VWA5B1, VXN, WARS1, WAS, WASF3, WBP1L, WDFY4, WDR20, WDR38, WDR49, WDR62, WDR73, WDR77, WDR82, WIPF3, WNT2B, WNT5A, WSB2, WWP2, XIRP1, XKRX, XPNPEP2, XYLT1, YAP1, YARS1, ZAP70, ZBBX, ZBED8, ZBED8L, ZBTB12, ZC2HC1C, ZC3H12D, ZC3HAV1L, ZFAND4, ZFHX4, ZFP3, ZFYVE21, ZFYVE9, ZKSCAN2, ZMYND10, ZNF132, ZNF135, ZNF14, ZNF185, ZNF253, ZNF273, ZNF275, ZNF319, ZNF331, ZNF334, ZNF337, ZNF33B, ZNF365, ZNF384, ZNF385A, ZNF385B, ZNF385D, ZNF391, ZNF396, ZNF423, ZNF429, ZNF43, ZNF431, ZNF440, ZNF469, ZNF485, ZNF487, ZNF493, ZNF497, ZNF506, ZNF521, ZNF536, ZNF546, ZNF561, ZNF626, ZNF669, ZNF681, ZNF692, ZNF708, ZNF737, ZNF804A, ZPLD1, ZSWIM5
Column: oncotarget-07-25930-s003.xls-509-mRNA_HUGO_symbol
Caption: length reconstructed transcripts. For the 293 tumor samples with both mRNA-seq and miRNA-seq data (**Table S2**)

Genes (531): ABCA8, ABCC12, ACE, ACTN1, ACVR2B, ADAD1, ADAM22, ADAM23, ADAMTS12, ADAMTS2, ADAMTS4, ADAMTS5, ADAMTSL1, ADAMTSL2, ADCY5, ADGB, ADGRE2, ADORA2A, AGAP2, AIM2, AK5, AKAP14, AKAP19, ALMS1, ALPG, ALPP, AMDHD2, ANGPT1, ANGPTL1, ANK2, ANKEF1, ANKK1, ANKMY1, ANKRD42, ANKRD45, ANKRD55, APBB2, APCDD1L, AQP1, ARHGAP22, ARMC3, ARRDC4, ART4, ASRGL1, ASTN1, ASTN2, ATP2C2, ATRNL1, AXL, BBOF1, BMP4, BMP8A, BTBD3, BTK, C16orf54, C1QTNF3, C1QTNF7, C1orf115, C1orf87, C7, CALCRL, CALHM5, CASR, CBLN4, CCDC102B, CCDC180, CCDC191, CCDC198, CCDC80, CCL11, CCL26, CCR2, CCRL2, CD2, CD22, CD300A, CD300C, CD40LG, CD44, CD68, CD79A, CD86, CDHR1, CDHR3, CEP126, CERKL, CFAP210, CFAP43, CFAP46, CFAP47, CFAP53, CFAP65, CFAP69, CFAP74, CHGB, CHN1, CIMIP5, CLEC2A, CLEC2D, CLEC4E, CLEC4M, CLIC2, CLXN, CNGA4, CNTN1, COL10A1, COL2A1, COL5A2, COL6A6, COL8A1, COL8A2, COLEC11, COLEC12, COLQ, COQ6, CORIN, CREBZF, CSF2, CTHRC1, CTSC, CYP11B1, CYP17A1, CYTIP, DCHS2, DCLK3, DEPTOR, DHH, DIO2, DIXDC1, DMD, DNAAF11, DNAAF6, DNAH1, DNAH10, DNAH11, DNAH12, DNAH2, DNAH5, DNAH6, DNAH7, DNAH9, DNAI1, DNAJB13, DNAJC5B, DNALI1, DOC2A, DOK2, DRC2, DRC5, DRC7, DRC9, DYNC2I1, DYNLL2, DYSF, ECE1, EDNRA, EFHC1, ELAPOR1, ELK1, ELL2, EML6, EN1, ENPEP, ENPP6, ENTPD1, EOGT, EP400, EPB41L3, EPPIN, ESAM, EXOC3L2, FAM167B, FBLN1, FBLN7, FBXO39, FCGR1A, FCGR2A, FCMR, FCRL3, FCRLA, FGF1, FGF5, FGF9, FLRT1, FMN1, FN1, FOXL2NB, FOXN3, FOXP3, FPR1, FPR3, FRMPD2, FSHR, GABRB2, GALNT12, GAS2L2, GATA4, GATM, GDAP1L1, GFRA1, GIPC3, GJA1, GMNC, GMPR, GNLY, GPM6A, GPR176, GPR183, GPR20, GREM1, GSTO1, GTPBP3, HAVCR2, HES2, HIPK1, HLA-DQA1, HLF, HLX, HOMER2, HPCAL4, HPF1, HPSE, HPSE2, HS3ST4, HTR7, HYDIN, IARS2, ICOS, IFT22, IFT54, IFT56, IGSF6, IKBIP, IL16, IL21R, IL22RA2, IL2RA, IL33R, IL7R, INHBB, INPP4B, IRF6, ITGA11, ITGA9, ITIH3, ITK, ITM2C, KCNA1, KCNC1, KCNC4, KCNIP1, KCNK2, KCNQ1, KCNQ5, KIAA1549, KIAA1755, KIF17, KIF26B, KIF27, KLHL4, KLRB1, KLRD1, KLRG2, LAIR1, LAT, LDLRAD1, LEP, LEPR, LGI3, LILRA6, LIMA1, LONRF2, LRFN2, LRIG1, LRIT2, LRRC18, LRRC23, LRRC25, LRRC27, LRRC3B, LRRC46, LRRD1, LRRTM3, LSAMP, MAP6, MAP7D3, MBNL1, MC2R, MCF2, MCTP1, MECP2, MEDAG, MEIS3, MEOX2, MFAP2, MINDY4, MLX, MOAP1, MOBP, MOXD1, MSI2, MUC12, MUC5B, MYLK3, MYO1B, MYO1G, NAAA, NAT8, NDRG2, NEFH, NEK11, NEK5, NEO1, NETO1, NFAM1, NFIA, NFKBIE, NHERF2, NHLRC4, NIBAN1, NKAPD1, NOS1, NOVA2, NOX4, NR1I2, NR3C2, NR5A1, ODAD1, OPCML, OSCAR, OSTM1, OTULINL, P2RY10, PACSIN3, PAPPA, PASK, PCDH7, PCP4L1, PDCD4, PDE1A, PDE4B, PDE4D, PDGFRL, PDLIM2, PDLIM3, PDZD7, PECAM1, PEG3, PER2, PGAP4, PGR, PHLDA1, PHLDB2, PHTF2, PIK3CD, PITX2, PKP2, PLA2G2D, PLD5, PLEKHH1, PLEKHO1, PLN, PLXDC1, PMP22, POU4F2, PPP1R18, PRAP1, PRF1, PRKCB, PRKG1, PRXL2C, PTCH2, PTGER3, PTGFR, PTPN5, PTPRD, PWWP3B, PYHIN1, QKI, RALGAPA2, RAMP3, RASGRF1, RASGRP3, RASSF6, RBM33, RCAN2, RELL1, REPIN1, RFTN2, RGS16, RGS18, RHOH, RIBC1, RIMS1, RNF128, ROR1, RORB, RPAIN, RSPH4A, RTL3, RTN1, SARDH, SAXO2, SCAP, SCARB1, SCARF1, SCML4, SCN3B, SCN7A, SCUBE1, SDK2, SERPING1, SFRP2, SGTB, SH2D1A, SH2D1B, SIGLEC11, SLAMF1, SLAMF6, SLAMF8, SLC12A8, SLC23A2, SLC26A3, SLC4A4, SLC6A11, SLC7A7, SLC9A5, SLF2, SLITRK3, SMCO2, SMIM3, SNAI1, SNX24, SOBP, SORL1, SPATA13, SPATS1, SPDEF, SRGAP2, ST3GAL4, ST7L, ST8SIA1, STAR, STARD8, STAT4, STEAP4, STX11, STXBP5, SUGCT, SV2B, SYNPO, SYNPO2, SYTL2, TAFA5, TAT, TBX5, TBXA2R, TCERG1L, TCF21, TCP11L1, TEKT2, TEKT3, TESPA1, TEX11, TFPI, THBS1, THBS4, TIFAB, TIGIT, TIMD4, TIMP3, TIMP4, TIPE2, TMEM151B, TMEM156, TMEM215, TNFAIP6, TNFAIP8L2-SCNM1, TNFRSF13B, TNFRSF9, TNFSF18, TNN, TNXB, TOGARAM2, TOX3, TP73, TPK1, TPSAB1, TPSB2, TSHZ1, TSNAXIP1, TSPAN4, TTC21A, UACA, UBE2QL1, UBXN10, ULK4, UNC80, USP2, VCAN, VDR, VIT, VLDLR, VWA3B, VWA5B1, WASF3, WDR73, WDR77, WDR97, WNT2B, XIRP1, XPNPEP2, ZC3HAV1L, ZCCHC12, ZNF273, ZNF275, ZNF3, ZNF343, ZNF365, ZNF385D, ZNF391, ZNF438, ZNF440, ZNF536, ZNF559-ZNF177, ZNF575, ZNF664, ZNF69, ZNF750, ZSCAN10, ZSWIM5
Column: oncotarget-07-25930-s003.xls-510-mRNA_HUGO_symbol
Caption: length reconstructed transcripts. For the 293 tumor samples with both mRNA-seq and miRNA-seq data (**Table S2**)

Genes (1112): ABCA1, ABCA8, ABCB6, ABCC12, ABCC6, ABCG2, ABCG8, ABL2, ACAD8, ACAN, ACAP1, ACAT2, ACOT9, ACSM1, ACSS1, ACTA2, ACTB, ACTG2, ACVR2A, ADAM12, ADAM23, ADAMDEC1, ADAMTS2, ADAMTS5, ADAMTSL1, ADARB2, ADCY8, ADCYAP1R1, ADGB, ADGRB3, ADGRF5, ADGRL4, ADH1B, ADIPOQ, ADPGK, ADTRP, AGR2, AGTR1, AIM2, AK5, AKAP19, ALDH1A3, ALDH9A1, ALPK1, ALPK2, AMACR, ANGPT1, ANGPTL1, ANGPTL5, ANK2, ANK3, ANKEF1, ANKK1, ANKRD35, ANKRD42, ANKRD45, ANKRD50, ANKZF1, ANO4, ANOS1, ANTXR1, ANXA5, AOAH, AOPEP, AP1S2, AP3B2, APBB2, APH1B, APOBR, AQP6, ARHGAP15, ARHGAP21, ARHGAP24, ARHGAP25, ARHGAP28, ARHGAP31, ARHGAP32, ARHGAP36, ARHGAP6, ARHGEF1, ARHGEF4, ARMC3, ARMCX4, ARRDC4, ARSB, ART3, ARX, ASB5, ASPA, ASPN, ASRGL1, ASTN2, ATP2B3, ATP6V1C2, ATRNL1, ATXN7L1, B4GALNT3, BAMBI, BARX2, BBS5, BEND6, BLTP3B, BMP2K, BMP5, BMP8A, BPIFA2, BTBD3, BTK, C11orf87, C1QTNF3, C1QTNF7, C1S, C4BPA, C5orf46, C6, C7, CAB39L, CACNA2D1, CADPS, CALCRL, CALD1, CALHM5, CAMK1G, CAMK4, CAPN11, CASP3, CASR, CATIP, CATSPER1, CATSPERD, CBLN4, CBX5, CCDC102B, CCDC170, CCDC180, CCDC191, CCDC39, CCDC80, CCDC88A, CCL11, CCL22, CCL7, CCL8, CCM2, CCN4, CCR4, CCR5, CCRL2, CD180, CD1A, CD200, CD226, CD244, CD274, CD300LF, CD36, CD38, CD3G, CD4, CD48, CD69, CD80, CD86, CD93, CD96, CDC25C, CDH3, CDHR1, CDK14, CDKN2B, CDR2, CDX1, CENPE, CEP126, CERKL, CETN2, CFAP100, CFAP161, CFAP206, CFAP210, CFAP251, CFAP263, CFAP43, CFAP45, CFAP47, CFAP57, CFAP58, CFAP65, CFAP69, CFAP91, CFAP92, CHEK1, CHI3L2, CHN2, CHODL, CHRDL1, CHST11, CHSY3, CIMAP3, CIPC, CISD2, CLEC2B, CLEC2D, CLEC4E, CLIC2, CLIC4, CLMP, CLSPN, CNN1, CNN3, CNR1, CNTLN, CNTN2, CNTNAP2, COG2, COL10A1, COL12A1, COL14A1, COL1A2, COL5A2, COL5A3, COL6A5, COL6A6, COL8A1, COL8A2, COLEC12, COLQ, CORIN, CPA3, CPD, CPE, CRACD, CSF2RB, CSGALNACT1, CSGALNACT2, CSMD2, CTHRC1, CTLA4, CTSC, CTSS, CUL5, CXCL11, CXCL12, CXCL13, CXCL14, CXCL9, CXCR3, CXCR6, CYP19A1, CYP1B1, CYTIP, CYTL1, DAB1, DAB2, DCAF12L1, DCDC1, DCHS2, DCLK2, DCLK3, DCP1B, DDR2, DENND6B, DEPDC1, DEPDC7, DEPTOR, DERL3, DEUP1, DGKI, DHH, DHRS2, DIAPH3, DIO2, DIPK1A, DIXDC1, DKK1, DMD, DNAAF1, DNAH10, DNAH11, DNAH12, DNAH2, DNAH3, DNAH5, DNAH6, DNAH7, DNAH9, DNAI1, DNAI3, DNAI7, DNAJB13, DNAJB4, DNAJC1, DNAL1, DNM2, DNMBP, DOCK11, DOCK2, DPYD, DRC1, DRC2, DRC3, DRC7, DRC9, DRP2, DSCAM, DSCAML1, DTX1, DUSP16, DYDC2, DYSF, EBF1, EBNA1BP2, ECE2, EDN3, EDNRA, EDNRB, EFEMP1, EFHB, EGR2, EHD4, EIF4B, EIF4E, ELAPOR1, ELK1, ELL2, ELOVL2, EMCN, EN1, ENC1, ENKUR, ENPEP, ENPP6, ENTPD1, EOGT, EOMES, EPB41L2, EPB41L3, EPHA5, EPHB2, EPPIN, EPSTI1, EREG, ERG, ESR2, ETS1, ETV1, EVI2A, EVI2B, EXO1, EXOC1, F11, F5, FAM124B, FAM133A, FAM163A, FAM180A, FAM185A, FAM216B, FAM219B, FAM241A, FAM47E, FAM81B, FAM9C, FASLG, FBLN7, FBN1, FBXO32, FCGR2A, FCGR2C, FCRL2, FCRL5, FCRLA, FER, FERMT1, FGF1, FGF19, FGF7, FGF9, FHL2, FHOD3, FKBP14, FLI1, FLNA, FLT1, FMN1, FMO1, FMO3, FOLR1, FOSL1, FOXN4, FOXO1, FRMD6, FRRS1L, FSTL3, FYB1, GAB1, GABRG1, GALNT12, GALNT15, GALNT16, GALNTL6, GAS7, GASK1A, GASK1B, GATA3, GATA4, GATM, GBP1, GBP2, GBP6, GDAP1, GDI2, GDNF, GEM, GFI1, GFOD1, GFPT2, GFRA1, GIMAP4, GIPC3, GLI1, GLIPR1, GLP1R, GLRA2, GLS, GMEB1, GMNC, GNB4, GOLM1, GPD1, GPR171, GPR176, GPR39, GPR4, GPR65, GPR68, GPRIN3, GRAP2, GREB1, GREM1, GRIP2, GRM7, GSC, GSTA3, GSTM5, GUCY1A1, GUCY1B1, GZMK, HACD1, HAPLN1, HAS1, HAS2, HAVCR2, HBEGF, HEG1, HERC5, HES1, HHIP, HIPK1, HIVEP3, HK3, HLA-DPA1, HLF, HLX, HMGB2, HNF1B, HNRNPF, HOMER2, HOXA11, HPCAL4, HPS5, HPSE, HPSE2, HRG, HS3ST3A1, HS6ST2, HYDIN, ICA1L, ICAM1, ICOS, IDI1, IFI44L, IFT22, IFT46, IFT54, IFT56, IFT88, IGF1, IGSF22, IGSF9B, IKZF1, IKZF3, IL10, IL12B, IL15, IL16, IL17B, IL19, IL2RA, IL2RB, IL2RG, IL33R, IL3RA, IL5RA, IL7, IL7R, ILK, IMPDH2, INHBA, INMT, INPP4B, INPP5F, INSR, INSYN2A, IQCH, IRF4, ITGA1, ITGA4, ITGAL, ITGAX, ITGB1, ITGB2, ITGB5, ITK, JAML, JCHAIN, JOSD1, JPH4, KANK4, KAT2A, KAZALD1, KCNA1, KCNAB1, KCNC1, KCNE1, KCNIP1, KCNK2, KCNMB1, KCNQ5, KCNS2, KERA, KIAA0040, KIAA0753, KIAA0930, KIAA1217, KIAA1549, KIAA1755, KIF20A, KIF26B, KIF5C, KIF6, KLF17, KLF9, KLHL13, KLHL25, KLHL4, KLHL41, KLRC4, KLRD1, KMO, KNDC1, KRT32, KYNU, L1TD1, LAD1, LAIR1, LAMA1, LAMA4, LANCL3, LAP3, LAX1, LCK, LCN6, LCP2, LEPR, LGI3, LGR5, LHCGR, LIMA1, LOX, LPAR3, LPL, LRFN5, LRGUK, LRP12, LRRC15, LRRC2, LRRC27, LRRC3B, LRRC46, LRRC4C, LRRC7, LRRC75A, LRRC8C, LRRFIP1, LRRFIP2, LRRTM3, LSAMP, LTBP1, LUM, LY9, LYVE1, LYZ, LZTFL1, MAGIX, MAK, MALT1, MAN1A1, MANEAL, MAOB, MAP3K19, MAP3K7CL, MAP7D3, MARCKS, MATN3, MBNL1, MBOAT1, MC2R, MCF2, MCF2L2, MCIDAS, MCTP1, MDH1B, MDM2, ME2, MECP2, MEDAG, MEGF10, MEIS3, MFAP2, MFAP4, MGARP, MICAL2, MIPEP, MITF, MLC1, MLKL, MLX, MMP1, MMP12, MMP13, MMP19, MMP2, MMP3, MND1, MNDA, MPV17L, MRAP2, MROH2B, MS4A1, MS4A7, MSMO1, MSR1, MSRB3, MT1M, MTCL1, MTCL3, MTTP, MTUS2, MUC12, MUC4, MXRA5, MYH1, MYH13, MYH2, MYH7, MYH9, MYLK3, MYLK4, MYO18A, MYO1B, MYO5A, MYOCD, NAT1, NCALD, NCAM2, NCAPG, NCKAP1L, NCKAP5, NCR1, NDNF, NDST4, NEFH, NEIL1, NEIL3, NEK10, NEK4, NEK5, NEO1, NETO1, NEXN, NFAM1, NFIB, NHLRC4, NKD2, NKX2-3, NLRP3, NME5, NME9, NOS1, NOXRED1, NPAS3, NPL, NPNT, NPR3, NR1H4, NR2F2, NRG1, NRIP1, NRM, NTM, NTMT2, NTNG2, NUAK1, NUBPL, NXPH2, OASL, ODAD1, OLFML1, OLFML2B, OPCML, OSCAR, OSTM1, OTULINL, P2RY10, P3H1, P3H2, P4HA2, PABPC5, PACRG, PALLD, PALM2AKAP2, PAMR1, PAPPA, PARP15, PCARE, PCDH12, PCDH17, PCDHGA12, PCLAF, PCNX4, PCSK6, PDCD1LG2, PDCD4, PDE1A, PDE3B, PDE4D, PDE4DIP, PDGFD, PDLIM3, PDPN, PECAM1, PEG3, PER2, PET117, PGAP4, PGBD5, PGM5, PGR, PHACTR4, PHF21B, PHLDA1, PHLDB1, PHLDB2, PHOSPHO2, PHTF2, PI15, PID1, PIEZO2, PIGH, PIH1D2, PIK3R6, PILRA, PITX2, PKD2, PKP2, PLA2G4E, PLAG1, PLAU, PLCXD3, PLD5, PLEK, PLEKHA4, PLEKHH1, PLXDC1, PLXDC2, PLXNC1, POC1B, POSTN, PPFIBP2, PPIL6, PPP1R42, PPP3CA, PRKCB, PRKG1, PRMT2, PROM1, PROX1, PRRG1, PRRX1, PRSS35, PRUNE2, PSD, PSTPIP2, PTCH1, PTCH2, PTCRA, PTGDR, PTGDR2, PTGER3, PTGER4, PTGFR, PTK2B, PTPN6, PTPRB, PTPRC, PTPRD, PTPRR, PWWP2B, PWWP3B, PXDNL, PXK, QKI, RAB27A, RAB31, RAB32, RAI14, RALGAPA2, RAP1GDS1, RAPGEF4, RASGRF1, RAVER2, RBM20, RCSD1, RELL1, RFTN2, RFX8, RGS18, RGS7, RGS7BP, RHBDL3, RIBC1, RIC1, RIC3, RIOX2, RNF128, RNF141, RNF157, ROR2, RORB, RPL18A, RRAGB, RSPH1, RSPH4A, RSPO3, RTL3, RTN1, RUNX1, RUNX2, RUNX3, RYK, S100PBP, SACM1L, SAG, SAMD3, SAMD9L, SAP30, SARDH, SAXO4, SAXO6, SBSN, SCG2, SCLT1, SCML4, SCN3B, SCN7A, SCUBE1, SDC3, SDK2, SDS, SEC14L5, SEC24D, SEC31A, SELE, SELPLG, SEMA4A, SEMA5A, SERPINB4, SERPINB7, SERPINB8, SERPINF1, SFRP2, SGIP1, SGK1, SGSM1, SGTB, SH2B3, SH2D1A, SH2D1B, SH3GLB1, SH3YL1, SIGLEC9, SIRPB2, SIRPG, SLAMF1, SLAMF6, SLC12A8, SLC15A2, SLC16A4, SLC16A7, SLC1A7, SLC23A2, SLC35D3, SLC37A2, SLC4A4, SLC6A17, SLC7A2, SLC7A7, SLC9A9, SLF2, SLITRK3, SLITRK4, SMAD1, SMAD3, SMTN, SNX10, SORBS2, SORL1, SP140, SPAG17, SPARC, SPATA18, SPATA6, SPECC1, SPEF2, SPHKAP, SPOCD1, SREBF1, SRGAP2, SRGAP3, SRGN, SRPK3, SRSF5, ST6GALNAC1, ST7L, ST8SIA1, ST8SIA4, STAP1, STAR, STARD4, STEAP4, STK33, STOM, STRA6, STX11, STXBP5, STXBP5L, SUCNR1, SULF1, SULF2, SUSD5, SV2B, SVIL, SYF2, SYNE2, SYNGR1, SYNPO, SYNPO2, SYPL1, SYT14, SYT7, SYTL2, TAFA5, TAGLN3, TARP, TASL, TAT, TBC1D1, TBC1D23, TBC1D9, TBX5, TCERG1L, TCF23, TCL1A, TCP11L1, TEKT1, TEKT3, TENT5A, TESPA1, TFEC, TFPI, TGFB3, TGFBI, THBS1, THBS2, THSD1, THYN1, TICAM2, TIE1, TIFAB, TIMD4, TIMP3, TIMP4, TLL1, TLR2, TMED10, TMEM119, TMEM131L, TMEM156, TMEM179, TMEM200A, TMEM67, TMPRSS13, TMPRSS2, TMX3, TNFAIP6, TNFAIP8L2-SCNM1, TNFRSF19, TNFRSF9, TNFSF10, TNFSF12, TNFSF13B, TNFSF4, TNFSF8, TNIP3, TPM1, TRARG1, TRAT1, TRIM22, TRIM45, TRPC6, TRPV2, TSHZ1, TSPAN3, TSPAN31, TSPAN5, TSPAN6, TSPAN8, TTC12, TTC21A, TTLL2, TTLL4, TXLNA, UACA, UBA6, UBE2QL1, UBXN10, UBXN8, UGP2, UMODL1, UNC119B, UNC5C, UNC80, UROC1, USP2, USP51, VAT1L, VCAM1, VCAN, VDR, VGLL3, VGLL4, VPS54, VSTM4, VWA3A, VWA3B, WASF3, WDFY4, WDR20, WDR38, WDR76, WDR77, WIPF3, WNT2B, WRNIP1, XAF1, XCR1, XG, XIRP1, XPNPEP2, YAP1, ZBBX, ZC3H12D, ZC3HAV1L, ZCCHC12, ZCCHC24, ZEB2, ZFHX4, ZFYVE9, ZIM2, ZMYND12, ZNF132, ZNF253, ZNF273, ZNF275, ZNF3, ZNF33B, ZNF366, ZNF385B, ZNF385D, ZNF438, ZNF493, ZNF516, ZNF559-ZNF177, ZNF660, ZNF681, ZNF692, ZNF772, ZNF835, ZPLD1, ZSCAN10, ZSCAN25
Column: oncotarget-07-25930-s003.xls-513-mRNA_HUGO_symbol
Caption: length reconstructed transcripts. For the 293 tumor samples with both mRNA-seq and miRNA-seq data (**Table S2**)

Paper: PMC5041955 (part 2 of 4)
